Paper: PMC12158884 (part 3 of 3)
Gene lists read by software from the paper's tables and supplementary files (Rummagene). Names were converted to human gene symbols, whatever the organism studied; row order is not kept.

Column: 12672_2025_2905_MOESM9_ESM.xlsx-Pri_Liver_DEG-gene
Genes (1696): A2M A4GALT AASS ABCA10 ABCA6 ABCA8 ABCB1 ABCC9 ABCG2 ABHD14B ABHD17B ABL2 ACACA ACE ACKR1 ACKR3 ACOT2 ACOT4 ACP5 ACP6 ACTB ACVR2A ACVRL1 ACY1 ACY3 ADAM23 ADAMDEC1 ADAMTS1 ADAMTS12 ADAMTS18 ADAMTS3 ADAMTS4 ADAMTS6 ADAMTS7 ADAMTS9 ADARB1 ADAT3 ADCY2 ADCY4 ADGRF1 ADGRF5 ADGRL2 ADGRL3 ADGRL4 ADH1B ADH4 ADM5 ADORA3 ADRA2A AFAP1L1 AFDN AGBL4 AGMAT AGR2 AGT AGTR1 AGXT AHCY AHI1 AHSG AIF1 AK8 AKAP12 AKAP6 AKR1A1 AKR7A3 ALB ALDH1A1 ALDH1A3 ALDH3B2 ALDH4A1 ALDOA ALDOB ALG3 ALOX5AP AMACR AMBP ANG ANGPT1 ANGPT2 ANGPTL1 ANGPTL2 ANK2 ANKDD1A ANKEF1 ANKRD11 ANKRD20A1 ANKRD28 ANKRD29 ANKRD30B ANKRD33B ANXA10 AOC3 AP1M2 APCDD1 APCS APEH APOA1 APOA2 APOB APOBEC3A APOBEC3B APOC1 APOC2 APOC3 APOH APOLD1 APOM AQP1 AQP5 AQP7 ARC ARF5 ARFGEF3 ARGLU1 ARHGAP20 ARHGAP23 ARHGAP26 ARHGAP28 ARHGAP40 ARHGAP42 ARHGEF15 ARID5B ARIH1 ARL17B ARL4A ARL4C ARMH4 ARRB2 ARRDC3 ARTN ASAP2 ASCL2 ASGR2 ASS1 ATF3 ATOH8 ATOSA ATP13A4 ATP1A4 ATP1B2 ATP2C2 ATP6V0E2 AVEN AVPR1A AVPR2 AXIN2 B3GAT2 B3GNT8 BAALC BARX2 BCAT2 BCL11B BCL2L14 BCL6 BEX1 BICDL1 BIRC5 BMP2 BMP6 BMP7 BMX BNC2 BOC BOD1L1 BPIFB1 BPIFB2 BRD1 BRD7 BRI3 BTNL9 BUB1 C11orf24 C11orf91 C11orf96 C11orf98 C17orf67 C19orf38 C1QA C1QB C1QC C1QTNF4 C1orf162 C1orf210 C1orf53 C1orf56 C2CD4B C2orf72 C3AR1 C3orf70 C4A C4B C5orf46 C9orf152 CA11 CA9 CABP1 CABYR CACHD1 CACNA1A CACNA2D1 CACNB2 CACNB4 CADM3 CALCRL CALD1 CALHM6 CALML3 CALML5 CAMP CAPG CAPN11 CAPN13 CAPRIN2 CAPSL CARD10 CASP14 CASQ2 CATSPERG CAV1 CAV2 CAVIN1 CAVIN3 CBLC CBLN2 CBX4 CC2D2B CCDC102B CCDC141 CCDC144A CCDC171 CCDC178 CCDC3 CCDC71L CCDC8 CCDC85A CCK CCL14 CCL19 CCL26 CCL4L2 CCM2L CCN2 CCN3 CCN5 CCNB2 CCNL1 CCNYL1 CCR1 CCSER1 CD164 CD24 CD244 CD248 CD27 CD300C CD300LF CD300LG CD33 CD34 CD38 CD3E CD68 CD7 CD70 CD74 CD79A CD86 CD93 CDC14A CDC20 CDC42EP5 CDC45 CDCA3 CDCA5 CDCP1 CDH26 CDH3 CDH5 CDH6 CDKN1C CDKN2A CDKN2AIP CDSN CDV3 CDYL CEBPD CELF4 CELSR3 CEMIP2 CENPA CEP112 CES1 CFAP184 CFAP96 CFB CFI CFP CHD1L CHD2 CHD7 CHGA CHN1 CHRD CHRM3 CHSY1 CHSY3 CHTF8 CIAO2A CISD3 CISH CITED1 CLCA2 CLDN10 CLDN11 CLDN14 CLDN5 CLDN8 CLEC14A CLEC1A CLEC1B CLEC3A CLEC4A CLEC4E CLEC4G CLEC5A CLK1 CLMP CMBL CMYA5 CNKSR3 CNN1 CNOT6L CNTNAP1 CNTNAP3 CNTNAP3B CNTNAP5 COL13A1 COL14A1 COL15A1 COL17A1 COL21A1 COL23A1 COL4A1 COL4A2 COL4A6 COL5A3 COL6A1 COLEC11 COPZ2 CORO1A CORT COX4I2 COX8C COXFA4L2 CPB1 CPE CPEB4 CPLX1 CPNE8 CPXM2 CRABP2 CRACD CRB3 CREB3L4 CREBRF CREM CRHBP CRIM1 CRISPLD1 CRISPLD2 CRYAB CRYBG3 CSAD CSAG1 CSF1R CSF3 CSF3R CSKMT CSNK2B CSRNP3 CSRP2 CST6 CTSD CTSW CTTNBP2 CTTNBP2NL CUBN CWF19L2 CX3CR1 CXADR CXCL12 CXCL14 CXCL2 CXCL3 CYBB CYGB CYP1B1 CYP21A2 CYP2D6 CYP2E1 CYP2J2 CYP3A5 CYP4B1 CYP4X1 CYP4Z1 CYTL1 CYYR1 DAAM2 DACH1 DACT1 DACT3 DBNDD1 DCLK2 DCUN1D3 DCXR DDIT4L DDO DDX3X DEFB1 DENND2C DENND4A DEPDC1 DERL3 DGAT2 DGCR6 DHCR24 DHCR7 DHH DHRS13 DHRS2 DIAPH2 DIO2 DIPK2A DIPK2B DIRAS3 DKK1 DKK2 DLC1 DLG2 DLL1 DLL4 DLX2 DLX5 DMD DNAAF3 DNAH11 DNAJB4 DNAJC12 DNAJC22 DNASE1L3 DNM3 DNPH1 DOC2B DOCK9 DPEP2 DPH1 DPY19L2 DSC3 DSEL DUSP5 DYNC1I1 DYNLT5 DYRK3 DZIP1L EBF1 EBF2 EBF3 EBI3 ECM2 ECRG4 EDN1 EDN2 EDNRA EEF1A2 EEF1AKMT4 EEIG2 EFNB2 EGFL6 EGFLAM EGR3 EID2 EIF3H EIF3J EIF5AL1 ELF5 ELFN1 ELK3 ELMO3 ELOVL7 EMCN EMP1 EMX2 ENOX1 ENPEP ENPP2 ENPP3 ENPP5 ENTPD1 ENTPD2 ENTREP1 EPAS1 EPB41L2 EPC2 EPHA7 EPHB2 EPHX1 EPM2A ERAL1 ERBB2 EREG ERG ERGIC3 ERN1 ERO1B ERVMER34-1 ESM1 ESR1 ESR2 ESRRG ETFBKMT ETS1 ETS2 EVA1B EVPL EXOC3L2 EXOSC6 EXT1 F12 F13A1 F2 F2RL3 FA2H FABP1 FABP3 FABP4 FABP7 FADS2 FAH FAIM2 FAM107A FAM107B FAM110D FAM117A FAM124A FAM124B FAM133B FAM135A FAM13C FAM162B FAM184A FAM220A FAM222A FAM229B FAM241A FAM3B FAM43A FAM89A FAP FARSA FAT4 FBLN2 FBP1 FBXL13 FBXW7 FCER1G FCGR1A FCGR3A FCGR3B FCN1 FCN2 FCN3 FCRLB FDCSP FERMT2 FGA FGB FGF10 FGF18 FGF2 FGF7 FGFBP2 FGFR4 FGG FHL5 FIBCD1 FILIP1 FILIP1L FKBP2 FLT1 FLT3LG FMO2 FN1 FN3K FNDC4 FOLR2 FOSB FOSL1 FOSL2 FOXC1 FOXC2 FOXO1 FOXS1 FPR1 FPR3 FRMD3 FSIP1 FST FSTL4 FTCD FTL FUT2 FUT3 FZD7 FZD8 GABARAPL1 GABRA2 GABRB3 GABRG1 GABRQ GAD1 GADD45A GADD45B GADD45G GAL GAL3ST4 GALNT14 GALNT15 GAPDH GARIN4 GARRE1 GAS1 GASK1B GATA2 GATD3 GC GCNA GDF11 GDF15 GET4 GFPT2 GGT6 GINS1 GIPC2 GJA1 GJA4 GJA5 GJC1 GJC2 GJC3 GLDN GLIS3 GLMP GLS GLT8D2 GLYATL1 GLYATL2 GMPPA GNAL GNMT GOLGA8A GOLGB1 GOLT1A GPC4 GPI GPIHBP1 GPR135 GPR146 GPR183 GPR20 GPR25 GPSM3 GPX2 GREB1 GRIA1 GRIA2 GRINA GSTA1 GSTM1 GSTP1 GTF3C6 GTSF1 GZMA GZMK H2AC11 H2AC14 H2AC18 H2AC20 H2BC12 H2BC15 H3-7 H3C1 H4C15 H4C16 HAMP HAPSTR1 HAS2 HBB HBEGF HCK HDAC2 HDGFL3 HECA HES1 HES5 HEXIM1 HEY1 HEY2 HIC1 HIGD1B HILPDA HK3 HLA-DQB2 HLA-DRB5 HLA-G HMCN1 HNRNPA1L3 HNRNPH1 HOMER1 HOXA3 HOXA4 HOXA5 HOXA6 HOXA7 HOXA9 HOXB5 HOXC10 HOXC11 HOXC12 HOXC13 HOXD1 HOXD10 HOXD3 HOXD4 HOXD8 HOXD9 HP HPD HPDL HPN HPX HRC HRG HRH1 HS6ST2 HSD17B2 HSD17B8 HSPA12B HSPA2 HSPG2 HSPH1 HTD2 HTR1F ICA1L ICAM4 ID1 ID4 IDH2 IER5 IER5L IFFO2 IFI30 IFITM1 IFRD1 IGF1R IGF2 IGFBP7 IGFLR1 IGSF21 IGSF6 IHO1 IL18 IL1R1 IL3RA IL6 ILDR1 ING1 INPP5J INSR INTS6 INTS6L IQANK1 IQCN IRAG1 IRF5 IRS2 IRX1 ITGA1 ITGA10 ITGA7 ITGB6 ITGB7 ITIH4 ITIH5 ITPKC ITPR2 JAG1 JAG2 JAM2 JAM3 JCHAIN JMJD1C JMY JOSD1 JRKL JUND KANK3 KANSL1L KCNAB1 KCNB1 KCNC2 KCNE4 KCNJ2 KCNJ8 KCNK15 KCNK5 KCNMA1 KCNN2 KCNN3 KCNQ3 KCNS3 KDF1 KDM6B KDR KHDRBS3 KIF12 KIF19 KIF26A KIF2C KIFC1 KIT KITLG KL KLF10 KLF13 KLF2 KLF4 KLF9 KLHDC7B KLHL15 KLHL21 KLHL29 KLHL3 KLK10 KLK12 KLK8 KLLN KLRF1 KMO KRT14 KRT19 KRT222 KRT5 KRT7 KRT86 KTI12 LAIR1 LAMA1 LAMA2 LAMA3 LAMA4 LAMB1 LAMC2 LAPTM5 LATS2 LCA5 LCK LCN6 LDLRAD2 LDOC1 LETM2 LGALS3BP LGI4 LHFPL6 LHX6 LIFR LILRA1 LILRA2 LILRA5 LILRB2 LILRB4 LINGO1 LMO2 LMOD1 LMOD3 LOC102723407 LPAR3 LPAR5 LPAR6 LRAT LRCH2 LRP1B LRP2 LRP2BP LRP3 LRRC10B LRRC17 LRRC25 LRRC26 LRRC32 LRRC75A LRRN2 LRRTM2 LSMEM1 LSP1 LST1 LTA LTAP1 LTB4R2 LTF LUZP1 LY6E LY6K LY6L LY86 LZTS1 MAF MAFA MAFB MAFF MAFG MAGEA3 MAGI1 MAGI2 MAML2 MAP1A MAP1B MAP1LC3B2 MAP3K12 MAPK13 MAPK15 MAPK8IP2 MAPKAPK3 MARCO MBD2 MCAM MCM10 MCM2 MCTP1 MDH2 ME1 MEA1 MECOM MEDAG MEF2C MELK MEOX1 MEOX2 MESP1 MET METRNL MEX3C MFGE8 MGAT3 MGAT4C MICU3 MIEN1 MIF4GD MKKS MKRN2OS MKX MLXIPL MME MMP1 MMP16 MMP28 MMRN2 MNDA MOB3B MOSMO MOSPD3 MPPED2 MRGPRF MRPL12 MRPL24 MRPL37 MS4A4A MS4A6A MS4A7 MSLN MSMB MSRB3 MSX1 MT-ATP6 MT-ATP8 MT-ND4L MT1A MT1G MT1H MT1M MTCH2 MTUS1 MUC1 MUC3A MUC6 MUSTN1 MXD1 MXRA7 MYBPC1 MYCL MYCT1 MYEOV MYH11 MYLK MYRIP NALF1 NANOS1 NAP1L2 NAV3 NAXE NCF1 NCF2 NCKAP5 NCR3 NDC1 NDN NEB NECTIN3 NEFH NEFM NEK10 NEK2 NES NEURL1 NEUROG2 NFAT5 NFIL3 NGF NHERF2 NHLRC1 NID2 NKAPL NKG7 NKX2-2 NLGN4X NLRP2 NMU NOMO2 NOS1AP NOTCH2NLA NOTCH2NLB NOTCH4 NOVA1 NOVA2 NOXA1 NOXO1 NPHP3 NPIPB11 NPIPB4 NPL NPW NPY1R NQO1 NR3C2 NR4A3 NR5A2 NRARP NRG1 NRGN NRIP1 NRIP2 NRN1 NRP2 NRXN2 NSUN6 NTF3 NTNG1 NTRK2 NUAK1 NUDT8 NUFIP2 OAS1 OAZ3 OGFRL1 OGN OIP5 OIT3 OLFM1 OLFM2 OLFM4 OLFML1 OLFML2A OR51E1 ORM1 ORM2 OSCAR OSM OTOA OTUD1 OTULIN OVCA2 OXTR PABPC4L PAK3 PALM2AKAP2 PALMD PAPSS2 PARD6G PARS2 PAX9 PAXBP1 PCDH10 PCDH17 PCDH18 PCDH19 PCDH9 PCDHGB7 PCK2 PCSK4 PCSK5 PCYT2 PDE1A PDE1C PDE4C PDF PDGFA PDGFB PDK4 PDZD7 PDZK1 PDZK1IP1 PEAK1 PEAR1 PECAM1 PECR PELI1 PELI2 PER1 PER2 PEX11B PFKFB4 PFN1 PGAM1 PGAP1 PGAP3 PGF PGLYRP2 PGM1 PGM5 PGR PHGDH PHKG1 PHLPP1 PI15 PI3 PIGR PIK3C2G PILRA PIP5K1B PKD2 PKMYT1 PKP3 PLA2G2A PLA2G3 PLA2G7 PLA2R1 PLAAT1 PLAC9 PLCB1 PLCB4 PLCE1 PLCL1 PLCL2 PLCXD3 PLD4 PLEKHA4 PLEKHB1 PLEKHG1 PLEKHG2 PLK1 PLN PLS1 PLS3 PLSCR4 PLVAP PLXDC1 PLXNB3 PMAIP1 POC1A PODXL PODXL2 POSTN POTEE POTEI POU3F1 PPDPF PPFIA4 PPIL6 PPP1CA PPP1R10 PPP1R13B PPP1R15A PPP1R15B PPP1R1A PPP2CB PPP2R2D PRAME PRDM2 PRDM5 PRDX3 PREX2 PRF1 PRKCA PRKCZ PRLR PROC PRODH PROM1 PROM2 PROS1 PRP4K PRR36 PRRX1 PRRX2 PRSS21 PRSS8 PRX PSAT1 PSCA PSMD3 PSPH PTGER2 PTGS1 PTHLH PTK6 PTN PTPN6 PTPRB PTPRCAP PTPRG PTPRM PTPRS PTPRT PTPRZ1 PVALB PVRIG PWP2 PYCR1 PYDC1 QKI QPRT QSOX1 R3HDM2 RAB12 RAB17 RAB20 RAB21 RAB24 RAB25 RAB26 RAB3A RAB3C RAB3D RAB42 RAC2 RAC3 RAD51 RAD54B RAD54L RAI2 RAPGEF2 RAPGEF3 RAPGEF4 RARB RARRES1 RASGRF2 RASIP1 RASL10A RASL10B RASL12 RASSF10 RASSF8 RASSF9 RAVER2 RBM24 RBM44 RBMS3 RBP4 RBP7 RCAN1 RCAN2 REEP6 REM1 RENBP RERG RERGL RET RFLNB RFTN2 RGPD2 RGPD5 RGS16 RGS5 RHBDL1 RHNO1 RHOJ RIMS3 RMI2 RNASE6 RNASEH2A RND1 RND3 RNF122 RNF150 RNF152 RNF169 RNF180 RNF19B RNF217 RNF223 ROBO2 ROBO3 ROCK2 ROPN1 ROPN1B RORC RP1 RPGR RPS10 RPS10-NUDT3 RRAD RRM2 RSPO3 RTL5 RUNDC3B RUNX1T1 RYBP RYR2 S100A1 S100A14 S100A2 S100A3 S100A7 S100A8 S100A9 S1PR5 SAA2 SACK1A SAMD5 SAP30 SASH3 SAV1 SAXO2 SBK1 SCARF1 SCD SCG5 SCGB2A2 SCGB2B2 SCN3A SCN4B SCRG1 SCUBE2 SCUBE3 SCX SDC1 SDHC SDR42E2 SDS SELE SELP SELPLG SEMA3G SEMA5B SEMA6B SEMA6D SEPTIN5 SERINC2 SERPINA1 SERPINF2 SERTAD1 SF3A2 SFPQ SFRP1 SFRP2 SFRP4 SGIP1 SH2D1B SH3BGRL2 SH3BP1 SHANK3 SHE SHF SHMT2 SHOX2 SHROOM4 SIGLEC1 SIGLEC10 SIGLEC15 SIGLEC7 SIGLEC9 SIK3 SIM2 SIRT1 SIT1 SIX2 SLC10A6 SLC13A3 SLC16A10 SLC25A10 SLC25A39 SLC25A48 SLC26A4 SLC28A3 SLC33A2 SLC34A2 SLC35B2 SLC35D2 SLC35E4 SLC37A2 SLC38A11 SLC38A2 SLC38A5 SLC41A1 SLC44A3 SLC44A4 SLC44A5 SLC4A10 SLC4A8 SLC6A14 SLC7A7 SLC9A3 SLCO3A1 SLFN12L SLIT2 SLIT3 SLITRK6 SMAD7 SMAD9 SMG6 SMIM10 SMIM29 SMPD2 SMPDL3B SMURF2 SNAI1 SNAI2 SNCAIP SNORC SNTG1 SNTG2 SOBP SOCS3 SORCS1 SOS1 SOS2 SOX10 SOX17 SOX18 SOX5 SOX7 SOX8 SPAAR SPAG6 SPAG9 SPARCL1 SPATA1 SPC24 SPDEF SPDYA SPEF1 SPI1 SPINK5 SPINK8 SPINT1 SPINT2 SPNS2 SPOCK1 SPON1 SPRY1 SPRY2 SPTSSB SQOR SRCIN1 SRD5A3 SRMS SRPK3 SSTR2 ST6GALNAC2 STAC3 STAP2 STARD5 STARD9 STC1 STEAP3 STEAP4 STIM2 STON1 STOX2 STRN3 STX2 STXBP2 SULF2 SULT1C2 SUMO4 SUV39H1 SYK SYNE4 SYNGR2 SYNJ2 SYNM SYNPO2 SYP SYT13 SYT15 SYT17 SYTL4 TACR1 TAF4B TAMALIN TBC1D3L TBX10 TBX15 TBX2 TCEAL7 TCF15 TCF4 TCIM TCL1A TCN1 TDRD10 TDRKH TESMIN TF TFAP2B TFCP2L1 TFF1 THAP8 THBD THNSL2 THOC3 THSD1 THSD7A THTPA TIPARP TIPE2 TJP3 TK1 TLCD1 TLCD2 TLE4 TLK2 TLL1 TLR7 TM4SF1 TM4SF18 TMC5 TMC7 TMCC3 TMED3 TMEM100 TMEM106C TMEM125 TMEM145 TMEM158 TMEM171 TMEM217 TMEM238 TMEM254 TMEM255B TMEM45A TMEM45B TMEM47 TMEM59L TMEM63C TMEM88 TMEM97 TMIGD2 TMIGD3 TMPRSS13 TMPRSS4 TMPRSS6 TMTC1 TNC TNFRSF10D TNFRSF21 TNFRSF6B TNFSF11 TNS2 TPM2 TPO TPPP3 TRA2B TRABD2B TRAPPC10 TREM1 TREM2 TREX1 TRIL TRIM72 TRNP1 TROAP TRPC1 TRPC6 TRPM6 TRPT1 TRPV6 TSC22D1 TSHZ2 TSKU TSLP TSPAN1 TSPYL2 TTC36 TTC6 TTN TTR TTYH1 TUBB TUBB2B TUSC1 TWIST1 TYMS TYROBP UACA UBD UBE2C UBE2L6 UBE2S UBL7 UCHL1 UCP2 UGT1A6 ULBP3 UNC5A UQCRC1 UQCRHL USHBP1 USP12 USP27X USP44 USP51 UTRN VEGFC VGLL1 VGLL3 VMO1 VNN2 VSIG4 VTCN1 VTN VWA1 VWA2 VWF WAS WFDC1 WFDC12 WFDC5 WNT2B WNT4 WNT6 WNT7B WRN WT1 WTIP WWTR1 XDH YBX3 YIF1B YRDC ZBTB10 ZBTB16 ZBTB21 ZC2HC1C ZC3H12C ZC3H12D ZCCHC3 ZDBF2 ZEB1 ZFC3H1 ZFPM1 ZFPM2 ZG16B ZMAT4 ZMYND10 ZNF208 ZNF267 ZNF366 ZNF385D ZNF407 ZNF423 ZNF454 ZNF497 ZNF521 ZNF530 ZNF547 ZNF608 ZNF660 ZNF691 ZNF695 ZNF787 ZNF804A ZP3 ZSCAN1 ZSWIM6 ZWINT
